Paper: PMC3014409
Gene lists read by software from the paper's tables and supplementary files (Rummagene). Names were converted to human gene symbols, whatever the organism studied; row order is not kept.

Column: v1.xml-TABLE_2-Gene
Genes (6): APOC1, UCHL1, APOM, LIPA, TXNRD1, G6PC1
